Paper: PMC8814011
Gene lists read by software from the paper's tables and supplementary files (Rummagene). Names were converted to human gene symbols, whatever the organism studied; row order is not kept.

Column: 41598_2022_Article_5686.nxml--Gene
Caption: time of glioma patients and the grade of tumors (Fig. 5C). A total of **1**  Prognostic genes involved in our modelRAB27AGSTA4TMEM176BS100A10BRI3MGPMARCKSCYSTM1RBP1SCD5TOP2AHMGB2
Genes (12): BRI3, CYSTM1, GSTA4, HMGB2, MARCKS, MGP, RAB27A, RBP1, S100A10, SCD5, TMEM176B, TOP2A
